Paper: PMC4808632
Source: Rummagene, which extracts columns of genes from supplementary tables. Genes are given as human symbols even where the study used another organism, and not in the table's order.

Column: djv360.nxml--Gene
Caption: **Table 1**  Summary of key proteomic results*TCP1HNRNPH1CNDP2URODCAPGARFIP2PURAGIPC1
Genes (8): PURA, CAPG, UROD, ARFIP2, TCP1, GIPC1, HNRNPH1, CNDP2
